Paper: PMC4219743 (part 2 of 3)
Source: Rummagene, which extracts columns of genes from supplementary tables. Genes are given as human symbols even where the study used another organism, and not in the table's order.

Column: pone.0111637.s001.xlsx-C_sig_regulated_genes-let-7_sigdown_0_75
Genes (1672): A2ML1, A4GALT, AAAS, AAMDC, AARS2, AARSD1, AASS, ABCB7, ABCB9, ABCE1, ABCG1, ABHD11, ABHD12B, ABHD2, ABT1, ACACA, ACAD9, ACBD7, ACHE, ACO2, ACOT8, ACP1, ACP6, ACSL4, ACTN3, ACTR1B, ACTR3, ACVR1B, ADAM19, ADCK1, ADCY3, ADGRL1, ADIPOR1, ADISSP, ADNP2, ADORA3, ADRA2B, ADSL, ADSS2, AEN, AFP, AGK, AGMAT, AGO3, AGTRAP, AHCTF1, AHSG, AIF1L, AJAP1, AKAP12, AKAP9, AKIRIN1, AKNA, AKR1A1, ALAD, ALDH1L2, ALG3, ALKBH1, ALKBH2, AMD1, AMPD2, AMT, ANAPC11, ANAPC13, ANAPC15, ANKLE1, ANKRD10, ANKRD46, AP1B1, AP1M1, AP1S1, AP2B1, AP5M1, APEH, APEX2, APH1A, APOC1, APRT, APTX, ARAP3, ARF1, ARF3, ARG2, ARHGAP19, ARHGAP33, ARHGAP8, ARHGEF10, ARHGEF16, ARHGEF2, ARHGEF35, ARIH2, ARL5A, ARL6IP4, ARMC6, ARMC8, ARMCX6, ARRB1, ARV1, ASAP1, ASAP3, ASF1B, ASGR1, ASIC2, ASIC4, ASMTL, ASNS, ASTE1, ATAT1, ATP5IF1, ATP5MC1, ATP5MG, ATP5MJ, ATP5PB, ATP6V1B2, ATP6V1F, ATP6V1G1, ATP6V1H, ATP8B2, ATPAF1, ATRIP, ATXN3, AUNIP, AUP1, AURKA, AURKB, B3GAT3, B4GALT2, B4GALT3, BAD, BAK1, BAP1, BATF3, BBLN, BCAS4, BCAT2, BCCIP, BCKDK, BCL2L12, BCL7B, BCOR, BDKRB2, BDNF, BEND3, BEX1, BEX2, BIRC5, BLM, BLMH, BLOC1S1, BLOC1S4, BLOC1S5, BMERB1, BNIP3, BNIP5, BOLA2, BOLA3, BOP1, BPIFB2, BRD9, BRIX1, BRMS1, BSCL2, BST2, BTF3L4, BTN2A1, BUB1B, BUB3, BUD23, C12orf43, C18orf21, C1orf115, C3orf52, C6orf136, CA12, CA14, CA4, CACHD1, CALML4, CAMKK2, CAMKV, CAPN5, CAPZB, CASS4, CAV3, CBARP, CBL, CCDC134, CCDC136, CCDC172, CCDC25, CCDC28B, CCDC34, CCDC51, CCDC71, CCKBR, CCL26, CCNA1, CCNA2, CCNB1, CCNF, CCT5, CD19, CD1E, CD24, CD74, CD9, CDC20, CDC25A, CDC34, CDC42, CDC45, CDC6, CDC7, CDCA3, CDCA4, CDCA7, CDCA8, CDCP1, CDH20, CDK18, CDK9, CDKAL1, CDS1, CDT1, CDV3, CELA2B, CEND1, CENPK, CENPM, CENPN, CENPU, CEP135, CEP85, CERS2, CES3, CFL1, CHAT, CHCHD1, CHCHD10, CHCHD4, CHCHD6, CHD7, CHEK1, CHEK2, CHFR, CHMP6, CHRAC1, CHST13, CHST8, CHSY1, CHTF8, CIAO1, CIAO2A, CIAPIN1, CIRSR, CKLF, CKMT1A, CKS1B, CKS2, CLCNKA, CLDN14, CLDN6, CLMP, CLN6, CLP1, CLPP, CLTA, CMAS, CMSS1, CMTM4, CMTM7, CNBP, CNIH1, CNN2, CNOT11, CNPY2, CNTRL, COA1, COA3, COA4, COA7, COG2, COLEC11, COMMD5, COMMD6, COMMD7, COMTD1, COPS7B, COQ10B, COQ3, CORO2A, COX10, COX14, COX17, COX8A, CPEB1, CPM, CPSF1, CPSF4, CPT2, CRCP, CRYBA4, CRYBB2, CSF2RA, CSTB, CTAG2, CTCFL, CTDP1, CTPS1, CTPS2, CTSL, CTU2, CUL1, CWC27, CYB5A, CYB5R1, CYB5R3, CYCS, CYP26A1, CYP2S1, CYREN, CYSTM1, DAPP1, DAZAP1, DBNDD1, DCAF11, DCLK1, DCPS, DCTD, DCTPP1, DCUN1D5, DDA1, DDX19A, DDX19B, DDX28, DDX50, DDX53, DDX54, DECR1, DEDD, DEF8, DEFB119, DENND1A, DEPDC1B, DERL2, DERPC, DET1, DFFA, DGLUCY, DGUOK, DHCR24, DHTKD1, DHX30, DHX34, DHX37, DIDO1, DIMT1, DIPK1B, DKC1, DLEC1, DMKN, DNAH5, DNAI2, DNAI4, DNAJB12, DNAJB6, DNALI1, DNM2, DNMT3A, DNMT3B, DNPH1, DNTTIP1, DPAGT1, DPCD, DPF1, DPH3, DPH5, DPM2, DPP3, DPP9, DPPA3, DPPA4, DSCAM, DSCC1, DSG2, DSN1, DTD1, DTNA, DTX2, DUS2, DUSP5, DUSP6, DUT, DYRK4, E2F4, E2F5, E2F6, EBAG9, ECE2, ECI2, ECPAS, EDC3, EDF1, EDNRB, EEF2K, EEF2KMT, EEIG2, EFNB1, EHMT2, EIF1AX, EIF1B, EIF2S2, EIF3A, EIF3K, EIF3M, EIF4E2, EIF4G2, EIF5A, ELAVL1, ELOA, ELOB, ELOF1, ELOVL4, ELP5, EMC6, EMC9, EMG1, ENAH, ENC1, ENSA, ENTHD1, ENTREP3, EPHA1, EPHX3, ERBB2, ERCC6L, ERG28, ERN1, ERRFI1, ESPL1, ESRRA, ETFB, ETNK2, ETV2, ETV4, ETV5, EXO1, EXOSC3, EXOSC4, EXOSC9, EXT2, EYA3, EZR, F11R, FA2H, FABP7, FADD, FAF1, FAH, FAHD1, FAIM, FAM110D, FAM124A, FAM133B, FAM216A, FAM217B, FAM222B, FAM241B, FAM50B, FANCB, FANCD2, FANCG, FANCI, FANCM, FARP1, FARSA, FASTK, FASTKD3, FASTKD4, FBL, FBXL6, FBXO22, FBXO42, FBXW5, FCGBP, FGF12, FGF19, FGFR3, FGFRL1, FH, FIBP, FIRRM, FIS1, FJX1, FKBP2, FKBP4, FKBP5, FKBPL, FLAD1, FLNB, FLVCR1, FOS, FOXA2, FOXA3, FOXB2, FOXK2, FOXM1, FOXN3, FOXO4, FOXRED1, FRAT2, FTSJ1, FUCA1, FUNDC1, FUT4, FXN, FXYD5, FZD2, GABBR1, GABRR1, GAL, GALE, GALK1, GALNT16, GALR2, GAPDH, GBGT1, GBX2, GCA, GCAT, GCDH, GCHFR, GCN1, GCNT2, GDI2, GEMIN6, GFOD1, GFRA1, GFUS, GGA3, GINS2, GINS3, GLB1, GLDC, GLI1, GLI2, GLIPR1L1, GLMN, GLOD4, GLS, GLS2, GLT1D1, GMNN, GMPPB, GMPR2, GNG3, GNG4, GNG5, GNL2, GNL3, GNPNAT1, GOLT1A, GON4L, GOPC, GPATCH3, GPATCH4, GPC2, GPNMB, GPR26, GPR27, GPR3, GPS2, GRAMD1A, GRIK4, GRIN1, GRPEL1, GSN, GSTCD, GSTO1, GSTO2, GSTZ1, GTPBP3, GTPBP4, GUCY2C, H1-0, H1-2, H1-4, H2AC18, H2AC20, H2AC6, H2AJ, H2BC11, H2BC12, H2BC17, H2BC5, H3C14, H3C3, H3C4, H3C7, H4C14, H4C3, H4C5, HACD2, HAS3, HAUS4, HAUS7, HAUS8, HCAR3, HDAC2, HDDC3, HDHD5, HEBP2, HELLS, HESX1, HEXD, HEYL, HHLA1, HIC2, HIF3A, HIGD2A, HILPDA, HIP1, HIVEP2, HLA-DMB, HMGA1, HMGA2, HMGN2, HMGN4, HMMR, HNRNPA1, HNRNPAB, HNRNPC, HOXA6, HOXD12, HPRT1, HROB, HSCB, HSD17B8, HSPA5, HSPE1, HTRA2, IBSP, ICA1, IER3, IFI30, IFT27, IGDCC3, IGF2BP1, IGFBP2, IGFLR1, IGHMBP2, IGSF5, IGSF9, IKBKG, IKZF2, IL10, IL17RE, IMP3, IMP4, IMPDH1, IMPDH2, IP6K3, IPO4, IRAK2, IRX1, ISCA2, ISLR2, ITGA3, ITGB1, ITLN2, ITPA, ITPR3, JADE1, JARID2, JPT1, KAT5, KATNB1, KCNA7, KCNH2, KCNJ5, KCNK5, KCNN2, KCNQ1, KCTD17, KDF1, KDM2B, KHDC1, KIAA0586, KIF11, KIF18A, KIF1C, KIF23, KIF2C, KIF3C, KIFC1, KLC1, KLHDC3, KLHDC8A, KLHL20, KLHL3, KNSTRN, KPNA2, KPNA3, KRI1, KRT10, KRT16, KRT18, KRTCAP2, KRTDAP, KXD1, KY, KYAT1, L1TD1, LAMA1, LAMTOR2, LARS2, LBH, LBP, LCK, LCMT1, LDHA, LDHB, LDLR, LEPROTL1, LGR6, LHX6, LIAS, LILRA4, LIN28A, LIN28B, LIPG, LMAN2, LMBR1L, LMNB1, LOXHD1, LOXL3, LPCAT3, LPCAT4, LRCH4, LRFN5, LRIG1, LRP8, LRR1, LRRC14, LRRC20, LRRC41, LRRC47, LRRC61, LRRC8A, LRRCC1, LRSAM1, LSM10, LTAP1, LTK, LUC7L, LY6G6C, LYAR, LYPLA2, LYSMD1, MACROH2A1, MACROH2A2, MAD2L1BP, MAF1, MAGOH, MAK16, MAL2, MALSU1, MAP2K3, MAPK6, MAPKAP1, MAPRE1, MARCHF3, MAST4, MATK, MATR3, MAZ, MB21D2, MBD2, MCEE, MCL1, MCM10, MCM3, MCM4, MCM5, MCM7, MCM8, MCOLN2, MCRIP2, MDC1, MDFI, MDP1, MEA1, MED16, MED19, MED22, MED28, MED30, MED6, MED8, MEF2D, MEIS2, MEST, METAP1D, METTL1, METTL17, METTL21A, METTL23, METTL26, MFAP2, MFAP3L, MGAM, MGME1, MICB, MID1IP1, MIER2, MIF4GD, MIS18A, MIS18BP1, MLEC, MLH1, MLLT10, MLN, MMACHC, MMP9, MOB4, MON1B, MPI, MPP2, MPST, MRM2, MRM3, MRPL10, MRPL11, MRPL12, MRPL15, MRPL16, MRPL17, MRPL18, MRPL20, MRPL21, MRPL22, MRPL24, MRPL30, MRPL32, MRPL33, MRPL34, MRPL36, MRPL38, MRPL4, MRPL47, MRPL52, MRPL53, MRPL58, MRPS16, MRPS17, MRPS18A, MRPS2, MRPS21, MRPS26, MRPS28, MRPS35, MRPS7, MRRF, MRS2, MSANTD4, MSC, MSH5, MSMO1, MT1H, MTARC1, MTF2, MTFP1, MTG1, MTHFD1, MTHFD1L, MTHFD2, MTMR14, MTREX, MTX2, MUTYH, MVK, MYC, MYCBP, MYCL, MYCN, MYH6, MYLIP, MYO19, MYO1E, MYOZ3, N4BP3, NAA10, NAA60, NAE1, NAP1L1, NASP, NAT14, NAT9, NAV1, NCAPD3, NCAPH2, NCEH1, NDOR1, NDUFA9, NDUFAF3, NDUFAF5, NDUFB10, NDUFB11, NDUFB7, NDUFC2, NDUFS3, NDUFS5, NEK10, NEK2, NEK3, NELFE, NELL2, NFE2L3, NFKBIB, NHLRC3, NIFK, NIP7, NIPA2, NIPSNAP1, NKX2-8, NLN, NLRP12, NLRP2, NLRP7, NME1, NME1-NME2, NME2, NME4, NME6, NMRAL1, NMRK2, NMU, NOB1, NOC4L, NOCT, NOL11, NOL4L, NOL6, NOP16, NOP2, NOP56, NOP58, NOVA1, NPAP1, NPM3, NR2C2AP, NR3C1, NR5A2, NRM, NSF, NSFL1C, NSMCE2, NSMCE4A, NSUN5, NSUN6, NT5C3B, NT5DC2, NTHL1, NUCKS1, NUDT9, NUFIP1, NUP205, NUP54, NUP88, OARD1, OAS1, OBI1, OC90, OFD1, OGG1, OLFM1, OR13A1, OR2L3, OR2T1, OR52A5, ORC1, OSTC, OTUD5, OTUD6B, OVCA2, OXA1L, OXLD1, P2RX4, P4HA1, P4HTM, PABPC1, PABPC4, PAGR1, PAICS, PAK1, PARL, PARP8, PARPBP, PBX2, PCBP4, PCED1B, PCGF2, PCID2, PCNA, PCNX2, PCP4, PCSK9, PCYT2, PDCD5, PDE4B, PDE6D, PDE8A, PDLIM1, PDLIM7, PDPR, PDSS1, PDSS2, PDXP, PDZD2, PDZD4, PELI1, PELP1, PER2, PES1, PEX11A, PF4V1, PFKFB3, PFKFB4, PFKP, PGAP3, PGAP6, PGBD5, PGK1, PGRMC1, PHACTR1, PHACTR4, PHB1, PHC1, PHF19, PHF5A, PHKA1, PHPT1, PIAS1, PIGA, PIGC, PIGF, PIGM, PIGS, PIGU, PIH1D1, PIP4K2C, PKIG, PKMYT1, PLA2G3, PLAAT1, PLAGL2, PLCD1, PLCXD1, PLEKHA5, PLEKHG3, PLEKHG4, PLEKHJ1, PLK1, PLK3, PLLP, PLN, PLP1, PLPP5, PLSCR1, PMEL, PMEPA1, PMPCA, PNKD, PNMA2, PNO1, PNPLA5, PNPO, POC1A, POC1B, PODXL2, POLA1, POLD1, POLE2, POLG2, POLR1D, POLR1G, POLR1H, POLR2F, POLR2J3, POLR2L, POLR3F, POLR3G, POLR3H, POLR3K, POP5, POU2F1, PPAT, PPFIA1, PPIA, PPOX, PPP1R35, PPP2R2B, PPRC1, PQBP1, PRADC1, PRAMEF4, PRDM14, PRELID1, PRICKLE4, PRIM1, PRKAA1, PRKAR1B, PRKAR2A, PRKCB, PRKCQ, PRMT1, PRMT2IP, PROK2, PROSER1, PRPF19, PRPF38A, PRPS1, PRR11, PRR14, PRRG2, PRRT2, PRRT3, PRUNE2, PSENEN, PSMA3, PSMC3, PSMC4, PSMC5, PSME2, PSME3, PSMF1, PTBP2, PTGES2, PTGES3, PTPN2, PTPRF, PTPRZ1, PTTG2, PUDP, PUS1, PXDN, PXMP4, QDPR, QSOX1, QTRT2, R3HDM1, RAB21, RAB25, RAB35, RAB38, RAB5C, RABEPK, RABGGTB, RAD54L, RALB, RANBP1, RAP1GAP2, RAP2C, RASL11B, RBBP7, RBFOX2, RBM14, RBM45, RBP1, RBPMS, RBPMS2, RBX1, RCC1, RCOR2, RCSD1, REPIN1, RESF1, REV1, REXO1, REXO4, RFC1, RFC2, RFC3, RFC4, RFT1, RFWD3, RGS19, RHEB, RHOC, RHOG, RHOT1, RIMKLA, RIPK3, RMI2, RMND5B, RNASEH1, RNASEH2A, RNF126, RNF170, RNF220, RNF26, RNF44, RNF5, RNF8, RNH1, RNPS1, RP9, RPAP1, RPF1, RPIA, RPL13, RPL13A, RPL14, RPL21, RPL23, RPL23A, RPL28, RPL31, RPL32, RPL34, RPL35, RPL36, RPL36A, RPL36AL, RPL37A, RPL39L, RPL6, RPL8, RPL9, RPLP1, RPN2, RPP25, RPP25L, RPRM, RPS15A, RPS19, RPS24, RPS27, RPS28, RPS29, RPS6KB2, RPS7, RPUSD2, RPUSD3, RRM2, RRP12, RRP15, RRP1B, RRP8, RRP9, RTKN, RTN2, RTN4IP1, RTP1, RUVBL1, S100A5, SAAL1, SALL2, SALL4, SAMHD1, SAP30BP, SARS2, SAXO6, SCAMP3, SCAMP5, SCAP, SCGB3A2, SCMH1, SCYL1, SDF2L1, SDHAF1, SDHAF3, SDHC, SEC11C, SEC24C, SELENOK, SEMA4A, SEPHS1, SEPTIN3, SEPTIN4, SEPTIN6, SERPINH1, SETD3, SF3A3, SF3B6, SFPQ, SFRP1, SFRP2, SFSWAP, SH3BGRL2, SH3BP1, SH3GL1, SH3GL3, SH3RF2, SHC3, SHKBP1, SHMT1, SHPK, SHROOM3, SIGIRR, SIGMAR1, SIK3, SKP2, SLC12A9, SLC16A3, SLC16A9, SLC19A1, SLC1A2, SLC1A5, SLC25A10, SLC25A11, SLC25A13, SLC25A19, SLC25A51, SLC27A3, SLC29A1, SLC29A2, SLC2A3, SLC30A7, SLC35D2, SLC35F3, SLC35F5, SLC35H1, SLC37A1, SLC37A3, SLC37A4, SLC38A9, SLC39A7, SLC45A1, SLC4A11, SLC4A1AP, SLC4A5, SLC5A6, SLC61A1, SLC6A13, SLC6A6, SLC7A4, SLC8A2, SLIRP, SLTM, SLX1A, SMAGP, SMAP2, SMARCA4, SMARCAD1, SMARCC1, SMARCD1, SMC4, SMCO4, SMG5, SMIM11, SMIM19, SMOX, SMPDL3B, SMUG1, SNCB, SNF8, SNRNP200, SNRPD1, SNRPD3, SNRPF, SNU13, SNX5, SORBS2, SOX2, SP1, SPAG5, SPATA9, SPATC1L, SPC24, SPEF1, SPINK1, SPINK2, SPINT1, SPNS1, SPRED2, SPRING1, SPRY1, SPRY2, SPRY4, SPRYD3, SPRYD4, SPRYD7, SRA1, SRD5A1, SRF, SRM, SRRD, SSNA1, ST6GALNAC4, ST7, STAMBPL1, STAP2, STARD3NL, STIMATE, STK33, STK38L, STK40, STMN2, STRA6, STS, STX3, SUGP1, SUMO2, SUPT4H1, SURF6, SUV39H1, SV2A, SYMPK, SYNCRIP, SYNGR3, SYT13, SYT6, SYT7, TACC2, TACC3, TAF10, TARBP2, TASP1, TBCE, TBPL1, TBX21, TCEAL2, TCEAL5, TCERG1, TCF7L1, TCF7L2, TCL1B, TCP1, TEAD3, TEAD4, TEDC1, TEDC2, TEF, TENT4A, TERF1, TES, TESMIN, TEX10, TFPI, TFPT, TGFBI, TGIF2, THBS2, THEM4, THOC2, THY1, THYN1, TIMCC, TIMM17B, TIMM22, TIMM23, TIMM8A, TIMM9, TIMP4, TIPIN, TJAP1, TLCD1, TLCD3A, TLE6, TLX3, TM4SF18, TMA7, TMED1, TMEFF2, TMEM108, TMEM11, TMEM117, TMEM120A, TMEM138, TMEM143, TMEM147, TMEM14B, TMEM150A, TMEM161A, TMEM167A, TMEM177, TMEM266, TMEM267, TMEM41A, TMEM44, TMEM59L, TMEM69, TMEM8B, TMT1A, TMTC4, TMUB1, TNFAIP1, TNFRSF10C, TNFRSF10D, TNFRSF8, TOE1, TOMM40, TOMM40L, TOP3A, TPD52L1, TPP2, TRAF5, TRAP1, TRAPPC1, TRAPPC10, TRERF1, TRIB3, TRIM27, TRIM6, TRIM71, TRIML2, TRIP13, TRIR, TRIT1, TRMT1, TRPV1, TSEN15, TSEN2, TSFM, TSLIG2, TTC9C, TTI1, TTLL12, TTLL13, TTLL4, TUBA3E, TUBB, TUBB2A, TUBD1, TUFM, TUSC2, TXLNA, TXNIP, TXNL1, U2AF1, UBA52, UBALD2, UBE2C, UBE2D2, UBE2D3, UBE2J2, UBE2L3, UBE2L6, UBE2M, UBE2T, UBE4B, UBIAD1, UBL5, UBXN1, UCHL3, UCK2, UCP2, UFSP2, UGCG, UHRF2, UNC119, UNG, UPK1A, UPP1, UQCC1, UQCR10, UQCR11, UQCRC1, URB2, URM1, USF1, USP10, USP44, UTF1, UTP15, UTP4, UTP6, UXS1, VAC14, VAMP3, VAMP8, VASH2, VASP, VCF2, VENTX, VKORC1, VMA12, VOPP1, VPS25, VPS33A, WBP1, WDCP, WDPCP, WDR20, WDR24, WDR45, WDR46, WDR55, WDR74, WIF1, WNT3A, WSB1, WSB2, XKR6, XKR8, XPO4, XPO5, XPR1, XRCC3, XRCC5, XYLT2, YAE1, YAF2, YARS2, YBEY, YBX1, YDJC, YEATS4, YIF1A, YIPF1, ZBED5, ZBP1, ZBTB39, ZBTB40, ZBTB45, ZC3H10, ZC3H3, ZC3HAV1, ZCCHC12, ZCCHC3, ZCCHC9, ZDHHC16, ZDHHC19, ZDHHC3, ZDHHC9, ZER1, ZFP36L1, ZFP42, ZFP69B, ZFYVE26, ZHX3, ZKSCAN4, ZNF16, ZNF202, ZNF22, ZNF222, ZNF256, ZNF263, ZNF280B, ZNF296, ZNF311, ZNF483, ZNF511, ZNF512, ZNF512B, ZNF513, ZNF581, ZNF593, ZNF648, ZNF652, ZNF682, ZNF689, ZNF691, ZNF74, ZNF768, ZNF784, ZNF787, ZNF827, ZNF839, ZNG1E, ZNHIT1, ZNHIT3, ZNRD2, ZPR1, ZSCAN10, ZSCAN2, ZSCAN29, ZSWIM1, ZWILCH, ZWINT, ZYX

Column: pone.0111637.s001.xlsx-D_DiffQ0_05common-Common_elements_in_miR-27_up_and_let-7_up
Genes (389): ABRAXAS2, ACKR3, ACSL3, ACTG2, ADA, ADAM23, ADAMTS9, ADCY1, ADK, ADM2, AFF2, AGAP3, AHNAK, AMPH, ANGPTL2, ANXA5, ANXA7, APPL2, ARHGEF19, ARID5B, ARL8B, ARSK, ASS1, ASXL1, ATF3, ATL2, ATP1B1, ATP2B4, AZIN1, BAMBI, BAZ1A, BCL6, BCR, BICD1, BIN1, BMF, BMP2, BMP2K, BNIP2, BOD1, BPNT2, BRD3, BTG2, BTG3, C12orf76, C1orf162, C5orf24, CADM1, CAMK2N1, CAMSAP2, CAP2, CBR4, CCN1, CCN2, CCNT2, CCSER2, CD55, CDC42SE2, CDH4, CDK19, CDKN1C, CHD9, CHI3L2, CHN1, CHN2, CHST10, CHST15, CHST7, CITED2, CLDN5, CLSTN1, CNIH2, CNKSR3, COL18A1, COL4A1, COL4A5, COL7A1, COMMD10, COPB1, CPEB2, CPNE1, CRBN, CREBBP, CRIP2, CRIPT, CTH, CTNNB1, CUL4B, CUTC, CYB561A3, DACT2, DDIT3, DDIT4, DDX49, DENND6A, DEPP1, DLX5, DNASE2, DNM1L, DOCK1, DVL1, DYNC2I2, EBF3, EFHD1, EFS, EIF4G3, EML1, EPHA3, EPHB6, EPS15, ERLIN2, ERV3-1, ETF1, EXOC6, EXTL2, FADS1, FADS2, FAM156A, FAM168B, FAM219B, FAR1, FAT1, FBLN1, FBXO11, FERMT1, FERMT2, FEZ1, FGFR1, FHOD3, FILIP1, FLRT3, FOXJ2, FOXK1, FOXO1, FRMD6, FST, FYN, FZD3, GABRG2, GADD45G, GLIPR2, GPM6B, GPR180, GPRASP2, GPT2, HAND1, HERPUD1, HES4, HNRNPR, HRK, HS6ST2, ICMT, ID1, ID2, IDH3A, IFT38, IGDCC4, IGFBP5, IPO13, IRS1, IRS2, IRX3, ITGA6, JAG1, JKAMP, JUN, KCNK12, KDELR2, KLHL28, KLHL5, LAMA2, LAMC1, LARP6, LAYN, LCLAT1, LDAH, LEFTY2, LHCGR, LIMCH1, LIPA, LMO1, LONRF1, LPAR1, LRATD2, LRP4, LRRC17, LRRN2, MAP1B, MAP2, MAPK1IP1L, MBTPS1, MED12, MEGF10, MEX3B, MFAP3, MKNK1, MRGBP, MTAP, MTCL2, MTUS1, MYB, NARF, NAV2, NCOA1, NCOA6, NCOA7, NCOR2, NDE1, NES, NEUROG2, NFE2L1, NFYB, NKAIN4, NNAT, NRDC, NRIP1, NRP1, NTM, NUP35, NUSAP1, OAF, OLFML2B, OSBPL5, OSBPL9, OSGIN2, OTX2, PABIR2, PALLD, PAM, PAQR3, PAQR6, PBX3, PCDH18, PCGF6, PCNP, PDPK1, PEG3, PELI2, PHC2, PHF21A, PIM1, PKIA, PLAU, PLCB1, PLGLB1, PLPBP, PLS3, PMEPA1, PMP22, PNCK, PPFIBP2, PPM1A, PPM1B, PPP2R5A, PPP3R1, PRELID3A, PREPL, PRORP, PRR4, PRRC2C, PSAT1, PTEN, PTK2, PTPRD, PUM2, RAB11A, RAB11FIP1, RAB32, RABEP1, RAD17, RAP1A, RB1, RBMS1, RBSN, RC3H1, RCAN1, RCE1, RECQL, RGL1, RHBDL1, RHOBTB3, RHPN2, RIMOC1, RIMS3, RNF14, RNF19A, RP2, RPRML, RTN4, RYK, SESN3, SETBP1, SGCE, SGK1, SH3BP4, SH3KBP1, SHISA3, SLC1A3, SLC35A1, SLC35B3, SLC39A14, SLC3A2, SLC71A2, SLC7A3, SLC7A5, SLC9D1, SMAD6, SNCA, SNRPC, SOCS2, SORCS1, SOWAHC, SOX9, SPECC1L, SPIN1, SREK1, SRPX, SSBP2, SSBP3, ST6GALNAC6, ST7L, STAG2, STAT3, STEAP3, SWAP70, SYNDIG1, SYPL1, SYTL2, SYTL4, TAGLN2, TAGLN3, TBC1D14, TBCD, TBL1XR1, TCAIM, TCERG1L, TCF12, TENT2, TFAP2A, TGIF1, TIA1, TIAM2, TIMP2, TJP1, TLE3, TLE4, TLN2, TMEM207, TMEM248, TMEM94, TMTC1, TNMD, TPM1, TPM2, TRAK2, TRIM45, TRIP4, TRPC1, TSC22D3, TSLIG1, TTC13, TTYH1, TUSC1, TXNDC5, UBE2E3, UFC1, ULBP1, ULK1, UST, VKORC1L1, WASF3, WASL, WNT5A, WWC3, XPOT, YPEL5, YWHAH, ZBTB4, ZBTB9, ZEB2, ZFHX3, ZFYVE9, ZMIZ1, ZMYND8, ZNF146, ZNF148, ZNF362, ZNF423, ZNF518B

Column: pone.0111637.s001.xlsx-D_DiffQ0_05common-Elements_only_in_miR-27_up
Genes (282): AARS1, ACSBG1, ACTR3B, ADPRHL1, AGO1, AGPAT4, AGPS, AIRIM, AKNA, ALG13, ALKBH8, ALMS1, AMOT, ANKRD49, ANP32B, ANTXR1, AP3M2, ARHGAP9, ARK2C, ARRB2, ASAP1, ASAP2, ASB13, ASNS, ATAD2, ATP2A2, ATP6V0A2, B3GAT1, BCAR3, BCCIP, BCL11A, BCL2, BIVM, BMPR1A, BRCC3, CALM1, CARS1, CBX4, CCDC138, CCNB2, CCND2, CDK20, CEBPB, CEBPG, CEP152, CEP55, CHAC1, CKAP5, CLDND2, CNOT12, COL9A1, COX11, CSE1L, CSNK2A1, CSNK2A2, CSTPP1, CTDSP1, CYFIP2, CYP2R1, CYYR1, DCBLD2, DCLRE1A, DDX21, DHRS2, DHX33, DUSP12, DYNLT2B, DZIP1, E2F2, E2F5, EBAG9, EGR1, ERCC1, EXOSC6, FAM107B, FHL2, FOXO4, FRMD4A, FZD8, GART, GATAD2B, GATM, GDF15, GLI3, GOLGA7, GRPEL2, GSG1L, GTF2IRD1, H1-0, H1-10, H2AC25, H3C10, H3C14, H4C14, H4C3, H4C8, HAX1, HMGB2, HMGB3, HNRNPU, HOXB7, HOXC4, IDH1, IFI16, IFNGR2, INHBE, IQCK, IRF2BPL, ITIH4, JAM3, KATNAL1, KCTD15, KCTD20, KIAA1191, KIF4A, KLHL13, KMT5A, KNTC1, LAMA1, LARP7, LCMT2, LGALS1, LIMS1, LRCH2, LRRC42, LRRFIP2, LYN, METAP2, MLLT10, MRPL2, MSI1, MTHFD2, MTRR, MUTYH, MYCN, NAXD, NCAPD2, NCOR1, NDC1, NFU1, NIBAN1, NIN, NME5, NREP, NT5C3A, NUP98, ODF2, OGDH, OLIG2, OPN3, OVGP1, PABPC4, PALB2, PARP9, PCK2, PCLAF, PDLIM7, PHF19, PHGDH, PKM, PKNOX2, PLAC8L1, PLCB2, PML, PMM2, PPIL1, PPP1CB, PPP1R15A, PPP1R16B, PPWD1, PRC1, PRRC2A, PSMC3IP, PSPH, PTMS, PTPDC1, PTPN13, PYCR1, RAI1, RARRES2, RBBP8, RBL1, RDH11, RDH12, RGMB, RGS16, RHNO1, RIF1, ROR2, RPAIN, RPL3L, RPRD1A, RPRD2, RPS6KA2, RRM2, RSL24D1, RTCA, RTL6, RWDD1, SAE1, SALL1, SCD5, SCLY, SCML1, SCML2, SCN4A, SERTAD2, SERTAD3, SESN2, SHMT2, SIK2, SKP2, SLC1A5, SLC20A1, SLC25A24, SLC2A10, SLC35B4, SLC38A5, SLC6A9, SLC7A1, SMAD3, SOD2, SORT1, SOX21, SRC, SSBP4, SSU72, STC2, STEEP1, STOX2, STXBP1, STYXL1, SUPT16H, SV2B, SVEP1, SYT15, SYVN1, TAF15, TBC1D31, TBL2, TFCP2, TGDS, THOC6, TICAM2, TMEM100, TMEM185A, TMEM268, TMEM63B, TMEM79, TMPO, TMSB15A, TNFRSF10B, TNRC6B, TOP2A, TP53TG3, TRAK1, TRAPPC2, TRIB3, TSEN15, TUT4, TYMS, UBA1, UBASH3B, UBE2O, UBLCP1, USP3, USP37, VLDLR, WARS1, WASHC5, WBP11, WSCD1, XBP1, XK, YARS1, ZBED8, ZBTB21, ZCCHC12, ZCCHC8, ZIC2, ZNF32, ZNF644

Column: pone.0111637.s001.xlsx-D_DiffQ0_05common-Elements_only_in_let-7_up
Genes (1220): AATF, ABCA1, ABCC2, ABCD1, ABHD12, ABHD16A, ABHD17B, ABHD4, ABHD5, ABHD8, ABR, ABTB1, ACER3, ACOT11, ACTR2, ACYP2, ADAM15, ADAMTSL2, ADAR, ADARB1, ADCK5, ADCY6, ADD1, ADD3, ADGRG1, ADGRG2, ADGRL2, ADGRV1, ADM, AFAP1, AFTPH, AGA, AGAP6, AGL, AGPAT2, AGPAT3, AHDC1, AIG1, AK3, AKT1, AKT2, ALB, ALDH7A1, ALDH9A1, ALS2, AMACR, AMBN, AMDHD2, AMER2, AMFR, AMMECR1, ANKRD12, ANKRD13A, ANKRD13C, ANKRD17, ANKRD20A1, ANKRD50, ANXA1, ANXA2, APBB2, APOE, APOOL, APP, AQP11, AR, ARB2A, ARHGAP10, ARHGAP24, ARHGEF4, ARK2N, ARL4A, ARMCX3, ARPC4, ARSD, ARX, ASB6, ASCL1, ASPA, ASXL2, ATG2A, ATM, ATP11C, ATP2C1, ATP7A, ATP9A, AXIN2, B3GLCT, B4GALNT4, BAG3, BAZ2B, BBS2, BBX, BCAP29, BCL3, BCLAF1, BEND3, BGN, BHLHE22, BHLHE40, BIK, BIRC2, BIRC7, BMI1, BMP7, BNIPL, BORCS7, BRD10, BRF1, BSN, BTBD7, BTG1, BTLA, C1QTNF6, C1S, C1orf216, C5orf15, CA2, CAB39, CABLES1, CACNA1H, CACNA2D2, CACUL1, CAMK1, CAMK2D, CAMSAP1, CAPN3, CAPNS1, CAPRIN1, CAPRIN2, CAPZA2, CASP6, CASZ1, CAV1, CAVIN3, CAVIN4, CBFB, CBLB, CBLN1, CCDC102A, CCDC167, CCDC32, CCDC50, CCDC92, CCND3, CCNDBP1, CCNE2, CCNG1, CCPG1, CD151, CD247, CD2BP2, CD36, CD44, CD58, CD82, CD83, CDC14B, CDC42, CDC42EP4, CDH12, CDH23, CDK14, CDK5RAP3, CDK6, CDKN1A, CDO1, CDS2, CEL, CELSR2, CEP15, CEP63, CEPT1, CERK, CERS6, CES1, CETN2, CFAP410, CFAP95, CFD, CGGBP1, CGN, CHD5, CHIC2, CHKA, CHM, CHPF, CHRNA1, CHST3, CILP, CKAP4, CKB, CLASP2, CLCN7, CLIC6, CLIP1, CLIP3, CLK4, CLMB, CLN5, CLPX, CMIP, CMKLR2, CMTM8, CMTR2, CNMD, CNN3, CNOT6L, CNTFR, CNTN1, CNTNAP2, CNTNAP4, COBL, COBLL1, COL11A1, COL1A1, COL4A6, COL5A1, COL5A2, COL6A1, COL6A2, COL9A2, COPB2, CORO2B, CPNE3, CPNE8, CPQ, CPS1, CPT1B, CPXM1, CPXM2, CRABP1, CRABP2, CREB3L2, CREBRF, CREBZF, CRELD2, CRIP1, CRYAA, CRYAB, CRYBA2, CRYGS, CRYL1, CSGALNACT1, CSNK1D, CSNK1G1, CSNK1G3, CSPG5, CSRNP3, CST3, CTDSP2, CTIF, CTNNA1, CTSD, CTSV, CTTN, CUEDC1, CUX2, CUZD1, CX3CL1, CXADR, CXCL14, CXCR4, CYB561, CYBA, CYFIP1, CYP1B1, CYP26B1, CYP27A1, CYTH1, CYTH3, DACH1, DAPK1, DAPL1, DBI, DCAF6, DCBLD1, DCLK2, DCLRE1C, DCP2, DCTN5, DDAH1, DDIT4L, DEGS1, DENND1B, DENND5A, DENND5B, DEPTOR, DERA, DHRS3, DHX32, DIAPH2, DIPK2A, DIXDC1, DKK3, DLGAP4, DLK1, DLL1, DLL3, DMXL2, DNAJA1, DNAJB2, DNAJB9, DOCK11, DOCK3, DOCK9, DPP6, DR1, DRAM2, DRAXIN, DRG1, DSE, DSTYK, DUSP18, DUSP22, DVL3, DYNC1H1, DYNC1I1, DYNC1I2, DYNLL2, DYRK1A, EAF2, ECHDC2, EDARADD, EEF1A2, EEF1AKMT1, EEF1AKMT3, EFEMP2, EFHD2, EFNA1, EFR3A, EHHADH, EID1, EIF2AK2, ELAPOR2, ELAVL2, ELN, EMC1, EN1, ENPP1, ENPP4, ENTPD4, ENTPD6, ENTREP1, EPDR1, EPHA4, EPM2AIP1, ERAP2, ERC2, ERCC2, ERCC5, ERLEC1, ESPN, ESYT2, ETFRF1, EVA1A, EVI5L, EXT1, EXTL3, EYA1, F3, FAF2, FAM171A1, FAM184A, FAM20A, FAM20C, FAM234A, FAM3A, FAM43A, FAM89A, FBXL2, FBXL5, FBXO10, FBXO2, FBXO3, FBXO33, FBXO34, FBXO38, FBXO6, FBXW7, FCGRT, FCSK, FECH, FEM1C, FEZ2, FGD6, FGF13, FGFR3, FHL5, FIBCD1, FIG4, FILIP1L, FLRT2, FNBP1L, FNBP4, FNDC4, FOLR1, FOSB, FOXA1, FOXC1, FOXJ3, FRAS1, FRYL, FRZB, FTL, FURIN, FUT8, FXR1, FXYD6, FZD4, G6PD, GABARAPL1, GAD1, GADD45A, GALNS, GALNT10, GAP43, GAS6, GATA2, GATA5, GBA1, GCLM, GFPT2, GK, GK5, GLCCI1, GLCE, GLO1, GMFB, GMIP, GNAI2, GNB1, GNG12, GNRH1, GOLIM4, GOLM2, GPC1, GPD1L, GPER1, GPR137B, GPR162, GPR37, GPRC5C, GPX4, GRAMD2B, GRINA, GRN, GSDMB, GSE1, GSPT2, GSTA1, GSTA4, GSTK1, GSTM2, GTF2I, GYPC, HACD1, HAGHL, HEATR5B, HECTD1, HELQ, HELZ2, HERC4, HERC5, HES6, HEY1, HLA-DRA, HMCES, HMG20B, HMOX1, HNRNPH2, HOMER2, HS1BP3, HS3ST3A1, HSP90AA1, HSPA12A, HSPA1B, HSPB1, HSPH1, HTRA1, ID3, IDE, IDS, IDUA, IFI6, IFNGR1, IGSF1, IGSF11, IGSF21, IGSF3, IKBIP, IL11RA, IL13RA2, ILRUN, INF2, INHBB, INPPL1, INSM1, INTS6, IP6K1, IRAK4, IRX2, ISY1, ITGA10, ITGAV, ITGB1, ITGB4, ITGB5, ITM2C, ITPR1, ITPR2, IVNS1ABP, JAG2, JAK1, JAK2, JPH1, JUND, JUP, KANK3, KATNA1, KCNG3, KCNMB3, KCTD13, KIAA0319L, KIAA0513, KIDINS220, KIF13B, KIF1A, KIF21A, KIF5B, KIFC2, KISS1R, KIT, KLC1, KLF15, KLHL17, KLHL22, KLRB1, KPNA6, KRAS, KRT8, KTI12, KYAT3, L3MBTL1, LACTB, LAMA5, LAMB2, LAMP2, LANCL1, LAP3, LARGE1, LDB2, LFNG, LGALS3BP, LGALSL, LHFPL6, LHX1, LHX2, LITAF, LLPH, LMBRD1, LMF2, LMNA, LMO3, LOX, LPAR6, LPGAT1, LPIN1, LPP, LRAT, LRP11, LRRC1, LRRC2, LRRC37B, LRRC4C, LRRC57, LRRC75B, LRRN1, LRRTM4, LSAMP, LTB4R, LYG1, MACF1, MAF, MAFB, MAGED1, MAGED2, MAGI3, MAL, MAP1A, MAP1LC3C, MAP2K1, MAP2K5, MAP3K11, MAP4K2, MAP4K3, MAP6, MAPRE2, MAPT, MARCKS, MARF1, MATN2, MBD1, MBNL1, MCC, MDK, MEF2C, MEIS2, METRN, METRNL, MIB2, MICAL1, MICU1, MKRN2, MKX, MME, MMP24, MOCS2, MOV10, MPHOSPH8, MPP1, MPPE1, MRAS, MSL3, MSRB2, MSX1, MT1E, MT2A, MTM1, MTMR12, MTMR3, MTURN, MTX3, MVB12B, MXD4, MXRA7, MYBPC1, MYCBP2, MYH9, MYL1, MYO10, MYO9A, MYOF, MYPOP, MYT1, NACC2, NANOS1, NBL1, NBPF10, NBPF14, NBPF20, NBPF3, NCALD, NCAM1, NCKAP1, NCOA3, NCOA4, NCS1, NDN, NECTIN2, NECTIN3, NEDD4L, NFATC1, NFE2L2, NFIX, NFKB1, NGEF, NHERF1, NIBAN2, NIPAL3, NKD2, NKTR, NKX2-2, NKX2-5, NLGN1, NLGN2, NMNAT2, NNT, NOD1, NOTCH1, NOTCH3, NOTUM, NPAS1, NPDC1, NPEPPS, NPHP4, NPR2, NPTN, NPTX1, NQO1, NRBP2, NRXN1, NTNG1, NTRK2, NUAK2, NUDT11, NUMB, NUP160, NUP62CL, NXPE3, OAT, OCA2, OGFOD3, OLFM1, OLFML2A, OLIG3, OPTN, OSCP1, OSTM1, OXR1, P3H1, P3H4, PABPC5, PACS1, PAIP2, PALM, PAMR1, PAN3, PANX2, PAPSS2, PAQR4, PARD6G, PARP11, PARP16, PARVA, PC, PCBD1, PCDH10, PCDH17, PCDH7, PCF11, PCMTD2, PCOLCE2, PCSK1N, PCSK6, PDE3A, PDE4D, PDGFC, PDIA5, PDIK1L, PDZD8, PDZRN3, PEG10, PEX2, PFKL, PFN2, PGM5, PHACTR2, PHF2, PHF20L1, PHTF1, PHYH, PHYKPL, PIAS2, PID1, PIEZO1, PIGX, PIK3C2A, PIK3R1, PIK3R2, PIP4K2A, PITHD1, PITPNC1, PITPNM1, PITX1, PKD2, PLA2G4B, PLAC8, PLCH2, PLCL2, PLEC, PLEKHA3, PLEKHH3, PLPP1, PLPP3, PLPPR3, PLXDC2, PLXNA3, PMM1, PNKD, PNMT, PNPLA7, PODXL, POFUT2, POGLUT3, PON2, POPDC1, POPDC3, PPARG, PPHLN1, PPM1M, PPP1R1B, PPP1R21, PPP1R3D, PPP2R1A, PPP2R2C, PPP2R5D, PRCP, PRDM10, PRDX5, PRICKLE1, PRICKLE2, PRMT9, PRNP, PROC, PRODH, PROM1, PROS1, PRP4K, PRPF3, PRPSAP1, PRR16, PRRG1, PRRX2, PRSS12, PRSS53, PSD3, PSEN1, PSMA1, PSMC1, PSMD12, PTCHD1, PTGDS, PTPRA, PTPRK, PTPRM, PUM1, PURB, PWWP2B, PYCARD, PYGB, PYGL, QPRT, QTMAN, RAB11FIP2, RAB15, RAB22A, RAB3B, RAB3IL1, RAB8B, RAB9B, RADX, RALGDS, RAP1GAP, RAP2A, RAPGEF6, RARS2, RASAL2, RASD1, RASGRP2, RASL12, RASSF2, RBBP5, RBL2, RBPJ, RC3H2, RCBTB2, RCOR3, REEP1, REEP3, RENBP, REST, RET, RETSAT, REV3L, RFNG, RFTN2, RGCC, RGS2, RHBDD2, RHOQ, RIPK1, RIPOR1, RIPOR2, RMND5A, RND3, RNF122, RNF144A, RNF146, RNF19B, RNF217, RNGTT, RO60, ROR1, RORA, RPS6KA4, RPS6KA5, RRAGB, RRAGC, RRBP1, RREB1, RSBN1, RSPRY1, RTN1, RUNX1T1, RUNX3, RWDD2A, RXRA, S100A13, S100A16, SACM1L, SAMD11, SAMD14, SAMD5, SAT1, SBF2, SC5D, SCAMP1, SCAND3, SCARB1, SCARB2, SCN1B, SCOC, SCPEP1, SCUBE2, SCYL2, SDCBP, SDK2, SEC61A2, SEL1L3, SELENOM, SELENON, SELENOV, SEMA3A, SEMA3E, SEMA5B, SERINC3, SERPINE2, SERTAD4, SESN1, SETD2, SFXN5, SGSM2, SGSM3, SH2B2, SH3GLB1, SHANK3, SHB, SHISA2, SHTN1, SIAH2, SIL1, SIPA1L2, SIX5, SKP1, SLC12A3, SLC15A2, SLC16A5, SLC25A34, SLC27A1, SLC29A3, SLC2A8, SLC35E4, SLC36A4, SLC38A10, SLC39A9, SLC44A1, SLC46A3, SLC47A1, SLC49A4, SLC4A2, SLC4A7, SLC5A12, SLC66A3, SLC67A1, SLC6A3, SLC6A8, SLC9A6, SLCO1A2, SLCO3A1, SLIT1, SMAD5, SMARCA5, SMC4, SMG1, SMIM14, SMN1, SMOC2, SMTNL2, SNAI2, SNAP25, SNAPC1, SNORC, SNTA1, SNTB2, SNTG2, SNX25, SOCS4, SORBS1, SORD, SOS1, SOX11, SOX18, SPACA9, SPAG9, SPATA6, SPATS2, SPG11, SPHK1, SPIRE1, SPIRE2, SPON1, SPP1, SPPL2A, SPRTN, SPSB1, SPSB2, SPTSSA, SQSTM1, SRGAP1, SRP14, SRSF5, SSH2, SSH3, SSR1, ST3GAL5, STAM, STARD10, STAT1, STAT2, STAT6, STAU2, STK11IP, STK3, STK35, STK38, STK39, STT3A, STX1A, STXBP3, SUGT1, SUMF1, SUSD1, SUSD2, SUSD6, SYN3, SYNE2, SYNJ1, SYNM, TAC3, TACC1, TAF13, TAF2, TAGLN, TAPBP, TAX1BP1, TBC1D23, TBC1D2B, TBC1D32, TBC1D3B, TBX1, TBX15, TBX3, TCEA1, TCEA2, TCEAL3, TCF4, TCFL5, TCIRG1, TCN2, TDRD7, TECPR1, TESK2, TEX14, TFAM, TFDP2, THBS1, TIAM1, TIPARP, TJP2, TLE5, TLK2, TLN1, TM7SF2, TM7SF3, TM9SF1, TMED10, TMED7, TMEM131L, TMEM132D, TMEM14A, TMEM47, TMEM50B, TMEM59, TMEM62, TMEM64, TMEM91, TMF1, TMLHE, TMTC2, TMX1, TNFRSF19, TNFRSF1A, TNK2, TNS1, TOB1, TOM1L1, TOP2B, TOR1AIP1, TOX2, TP53I3, TPP1, TPR, TPRG1L, TRAF5, TRAPPC12, TRAPPC9, TRIL, TRIM13, TRIM2, TRIM22, TRIM23, TRIM33, TRIM54, TRIM8, TRIM9, TRO, TRPV1, TSHZ1, TSHZ2, TSPAN4, TSPO, TTC14, TTC19, TTC3, TTYH2, TUBB3, TUBG2, TUFT1, TWSG1, TXNDC16, TYSND1, UAP1L1, UBE2G1, UBE2H, UBE2J1, UBE2Q2, UBL3, UBR1, UBR3, UBTD1, UBXN11, UBXN4, UBXN6, UHMK1, UNC45A, UNC5D, UPF3B, URI1, USF2, USP13, USP34, USP9X, VAMP7, VASN, VAT1, VDAC3, VEZF1, VGLL3, VGLL4, VHL, VMP1, VPS13C, VPS41, VPS4B, VPS54, VPS8, VWA1, VWA5A, VWCE, VWF, WBP1L, WDFY2, WDR19, WDR26, WDR45, WDR81, WIPI1, WLS, WNK1, WNT8A, WRN, WSB1, WTIP, YPEL2, YWHAZ, ZBTB10, ZBTB20, ZBTB41, ZBTB46, ZC3H12B, ZC3H14, ZDHHC11, ZDHHC14, ZDHHC17, ZFAND5, ZFP36L2, ZFP82, ZFX, ZNF106, ZNF112, ZNF177, ZNF189, ZNF217, ZNF230, ZNF235, ZNF24, ZNF319, ZNF385B, ZNF395, ZNF471, ZNF503, ZNF608, ZNF615, ZNF621, ZNF654, ZNF664, ZNF800, ZSCAN18, ZYG11B, ZZZ3
